Paper: PMC12902828
Source: Rummagene, which extracts columns of genes from supplementary tables. Genes are given as human symbols even where the study used another organism, and not in the table's order.

Column: v1.xml-Table_2-Unnamed_0
Genes (6): F7, F8, F5, F3, F2, ATP5PF
